Paper: PMC8079766
Source: Rummagene, which extracts columns of genes from supplementary tables. Genes are given as human symbols even where the study used another organism, and not in the table's order.

Column: DataSheet_3.docx-0-Variables
Caption: associated with the immune response, such as leukocyte proliferation and leukocyte migration (Figure 2E; **Figure S1A**)  Click here for additional data file
Genes (67): ADA2 ADD3 ADRB2 ALDH1A1 AMPD1 ANKRD36 ATP2C2 CASP1 CCL4 CCR2 CD2 CD3D CD48 CELF2 CFI CLEC10A CLEC2B CPLANE1 CRTAM CXCL12 EPN3 EVI2A FBXW12 FMO1 FXYD1 GIMAP4 GIMAP6 GPR18 GPR65 GYPC GZMA GZMK HCLS1 HOXC8 HSD11B1 HTR2B IL18R1 IL2RB IL7R IRF9 ITK ITM2A KLRB1 KLRG1 LGMN LIPA LXN LY86 LY96 OLFML1 PARD6B PLAC8 POU2F3 RNASE6 RNF2 SELP SERPINF1 SLA SLCO2B1 STEAP1 TM6SF1 TMEM243 TNFRSF17 TREM2 TRIM22 UCN ZNF813
